Paper: PMC4618389
Source: Rummagene, which extracts columns of genes from supplementary tables. Genes are given as human symbols even where the study used another organism, and not in the table's order.

Column: 13059_2015_780_MOESM1_ESM.xlsx-TableS4-Table_S4_PSGs_list_of_the_Accipitrimorphae_using_a_branch-site_model
Genes (6): ASAP2, DZANK1, HELZ, MTRFR, TRPV3, ZNF277

Column: 13059_2015_780_MOESM1_ESM.xlsx-TableS5-Table_S5_PSGs_list_of_the_Accipitrimorphae_using_a_branch_model
Genes (66): ABRACL, ARHGAP40, ASB10, B3GAT1, BLCAP, BRI3, C12orf43, C18orf21, CACNG1, CCDC172, CDH17, CINP, COPS7B, COQ3, CPPED1, CST7, CYCS, DHCR7, DKK2, DPY19L3, EIF1B, ELMO2, GAB1, GGCT, HAUS8, IFT43, IL18RAP, KLHDC3, LIN7C, LYRM4, MAFK, MAK, MPZL2, MYOM3, NDUFAF1, PDGFA, PHACTR1, PHF21B, PIWIL1, PKIG, PNPLA8, PWWP2A, RAD52, RNASEH2B, RPL22L1, RPL35A, RXFP1, SERHL2, SMCO4, SPOCK1, SST, SYT6, TAB2, THOC7, TIPE3, TM9SF4, TMEM201, TMEM207, TMSB10, TTC33, VEGFA, WAPL, XKR6, ZC3HC1, ZC4H2, ZDHHC14

Column: 13059_2015_780_MOESM1_ESM.xlsx-TableS8-Table_S8_PSGs_list_of_the_cinereous_vulture_using_a_branch_model
Genes (95): ACAD10, ADAD1, AFTPH, AHSG, B4GALT4, BMP2, BTD, C1QB, C8orf33, CARF, CCDC34, CCDC78, CD274, CEND1, CHGB, CHST4, CIPC, CLYBL, CRACDL, CRYZL1, CTTNBP2NL, CYBRD1, CYP19A1, CYSLTR2, CYTL1, DCP1A, DGLUCY, DNTT, DRAM2, DYRK2, EIF4EBP1, EMP1, FAS, FBXO16, GALNT16, GEN1, GNG10, GPR148, GSTK1, GYG2, HIGD1A, IFT27, IL20RB, INPP5B, JADE3, KCNC1, KCTD18, LANCL2, LAPTM4B, LAPTM5, LRTM1, MDH1B, MED26, MIIP, MLXIP, MMAA, MMRN2, MPPED1, MRPS31, NTAN1, NTMT2, OGFR, PARP9, PDCD5, PDCD6, PDZK1IP1, PHOSPHO2, PLEKHG7, POLR1D, PSMD14, PUS10, RAB11B, RAD21L1, RFT1, RHAG, RIN3, RPL22L1, SAMSN1, SMTNL2, SNN, ST3GAL5, STEAP4, STOX1, STXBP6, SUCLG1, TCAIM, TMEM174, TMEM71, TMEM9, TSPO2, TSTD2, UNC93A, VSTM4, ZDBF2, ZNF488

Column: 13059_2015_780_MOESM1_ESM.xlsx-TableS9-Table_S9_PSGs_list_of_the_turkey_vulture_using_a_branch-site_model
Genes (111): ADRA1B, AHSG, AIMP1, ANAPC16, ARPC2, ARSJ, ASPM, ATF2, ATP6V1D, BFSP2, BRAP, CCDC112, CENPT, CILP, CINP, COPA, CRYZL1, DBR1, DCTN4, DGLUCY, DNAJC6, DVL3, DYNC2LI1, DZANK1, EFHC1, EMSY, EPB41L4B, ERGIC2, ERP44, EXD3, EXOSC10, FAM168B, FKBP14, FOXI2, FSTL4, GDPD1, GGT5, GMEB1, GP9, HAPSTR1, HIC2, HPF1, IBTK, IFT38, IL18RAP, IQSEC3, KANK4, KNDC1, LDLRAD3, LPIN1, LY96, MAD2L2, MAEL, MAOB, METTL6, MFAP3L, MIOS, MPHOSPH8, MRTFA, MSI2, MYCBP, NEK10, NLE1, NRG2, ODF2L, PALB2, PAWR, PCTP, PDCD6, PDILT, PEX5, PHB2, PICK1, PITPNA, PLIN5, PPP2R5E, PTPN12, RAB11FIP1, RALGAPA1, RBKS, RLIG1, RNF138, RPE65, RPS6KA2, SFI1, SLC1A7, SLC31A1, SLC36A1, SMAD6, SMPD3, SNX9, SPRED2, SPTY2D1, STEAP3, STOM, SULT6B1, SYT4, TBC1D12, TMC5, TMEM200A, TRIM66, TRPS1, TTC33, UHMK1, URB2, USP48, WDFY2, WWC2, ZEB2, ZNF407, ZWILCH

Column: 13059_2015_780_MOESM1_ESM.xlsx-TableS10-Table_S10_PSGs_list_of_the_turkey_vulture_using_a_branch_model
Genes (44): ACOT12, AHSG, ART4, C8orf33, C8orf48, CAPN13, CCDC191, CDHR5, CFAP210, COL27A1, COMT, CYBRD1, DIO1, EPSTI1, FAAP24, FAM221A, FGFBP1, GGACT, GLRX2, IDNK, IFNLR1, IL12RB2, IL22, LSMEM1, LYPD6B, LYVE1, MIIP, NKAIN1, PNLDC1, POGLUT3, RAMAC, RAP1B, RBKS, RBM43, RBP2, RNASEH2B, SERPINB1, SLC31A1, TGIF1, TMEM186, TMEM53, TSPO2, XKR6, ZDBF2

Column: 13059_2015_780_MOESM1_ESM.xlsx-TableS13-Unnamed_1
Genes (23): ABCB11, ARPC3, BTD, C1R, C5, C7, C8B, CARD9, CIITA, CYBRD1, FAS, GP9, ICOS, MME, MTTP, NFATC2, P2RX1, PIK3AP1, POLR3H, PROS1, SLC26A3, TBK1, TNFAIP3

Column: 13059_2015_780_MOESM1_ESM.xlsx-TableS14-Unnamed_1
Genes (34): ABCB11, ADRA1B, ARPC2, BTD, C1R, C5, C7, C8A, CD59, CIITA, CYBRD1, CYLD, FAS, FGB, GP9, GSN, KCNJ16, LCP2, MAP3K8, MME, MTTP, NFATC3, PIK3AP1, POLR3G, PROS1, SERPINF2, SLC26A3, SLC26A7, STEAP2, TBK1, TNFAIP3, TRAF6, VCAM1, ZAP70

Column: 13059_2015_780_MOESM1_ESM.xlsx-TableS15-Unnamed_1
Genes (33): ABCB11, ADRA1B, BTD, C1R, C5, C7, C8A, C8B, CARD9, CIITA, CYLD, F3, FAS, GP9, ICOS, ITK, KCNJ16, LCP2, LGMN, MME, NFATC3, P2RX1, POLR3G, PROS1, RBP2, SERPINF2, SLC26A3, SLC26A7, TAB2, TRADD, TRAF6, VCAM1, ZAP70

Column: 13059_2015_780_MOESM1_ESM.xlsx-TableS16-Table_S16_Unique_amino_acid_changes_on_sites_between_Accipitridae_and_Cathartidae_of_the_digestive_system-related_proteins
Genes (7): ABCB11, ADRA1B, BTD, KCNJ16, MME, SLC26A3, SLC26A7

Column: 13059_2015_780_MOESM1_ESM.xlsx-TableS21-Table_S21_Gene_expression_in_the_cinereous_vulture_compared_to_the_other_avian_species
Genes (1750): AARS2, ABCE1, ABHD2, ABHD3, ABHD5, ABHD6, ABI1, ACADSB, ACOT13, ACOT7, ACOX1, ACSL4, ACTR2, ADAMTS13, ADD1, ADD3, ADI1, ADNP2, ADPGK, ADRM1, AFF4, AFG1L, AFTPH, AGGF1, AGL, AGPS, AGTRAP, AHSA1, AIDA, AIMP1, AIMP2, AKAP13, AKAP17A, AKIRIN2, ALDH18A1, ALG11, ALG14, ALG5, AMDHD2, AMFR, AMMECR1L, AMN1, AMOT, AMPD3, ANAPC10, ANAPC4, ANGPTL2, ANKFY1, ANKLE2, ANKRD13A, ANKRD17, ANKRD27, ANKRD28, ANKRD40, ANKRD46, ANKRD49, ANKRD54, AP2B1, AP3D1, AP3M2, AP3S1, APC, APLP2, APPL2, APTX, AQR, AREL1, ARFGAP1, ARFIP1, ARHGDIA, ARHGDIB, ARID1B, ARID4B, ARIH2, ARL3, ARL4A, ARMH3, ARPC2, ARPP19, ARRDC2, ARRDC4, ART4, ARV1, ASB5, ASCC2, ASH1L, ASMTL, ASNSD1, ASXL1, ATAD1, ATE1, ATF1, ATF2, ATG13, ATG14, ATG16L1, ATG2B, ATG3, ATG4B, ATG9A, ATL2, ATMIN, ATOSA, ATP11B, ATP1B3, ATP23, ATP5MC3, ATP5PB, ATP6V0A2, ATP6V0D1, ATP6V1D, ATP9B, ATPAF1, ATXN2, ATXN7, ATXN7L1, AVL9, AZI2, B3GALT2, B4GALT4, BANP, BAZ1A, BBS7, BBX, BCAP29, BCL10, BCL2L13, BCL7A, BCLAF1, BDP1, BEND7, BEST1, BET1, BFAR, BICRAL, BIRC6, BLOC1S2, BLOC1S4, BLTP1, BLVRA, BLZF1, BMF, BNIP2, BNIP3, BOK, BRAP, BRAT1, BRCC3, BRD3, BRD9, BRI3, BRI3BP, BRPF3, BTAF1, BTBD6, BTBD7, BTG2, BTRC, BUB3, BUD31, C15orf62, C1D, C1GALT1C1, C1QBP, C2CD2, C5orf24, C6orf120, C6orf62, C7orf25, C8orf33, C9orf72, C9orf78, CA13, CAB39, CAB39L, CABIN1, CABLES2, CACHD1, CACYBP, CAMLG, CAND1, CANX, CAPZB, CARD19, CARHSP1, CBX3, CBX7, CCAR1, CCDC117, CCDC126, CCDC186, CCDC28A, CCDC32, CCDC47, CCDC51, CCDC59, CCDC71, CCDC77, CCNA2, CCNB2, CCNDBP1, CCNG1, CCNJ, CCNL1, CCP110, CCT2, CCT8, CD59, CDADC1, CDC123, CDC14A, CDC14B, CDC37L1, CDC5L, CDK12, CDK13, CDK17, CDK9, CDO1, CDV3, CDYL, CELF1, CENPV, CEP120, CEP19, CEP290, CEP350, CEP43, CEP57, CEP70, CEP97, CETN3, CFAP298, CFLAR, CGGBP1, CGRRF1, CH25H, CHAMP1, CHCHD4, CHD2, CHD4, CHD7, CHERP, CHFR, CHMP3, CHMP5, CHST12, CIAO3, CIDEA, CILK1, CINP, CIPC, CISD1, CISD2, CIZ1, CKAP4, CLCN3, CLCN5, CLCN6, CLDN12, CLEC16A, CLINT1, CLK4, CLN5, CLTC, CMAS, CMC1, CMIP, CMPK2, CMTR1, CNDP2, CNEP1R1, CNIH4, CNOT1, CNOT11, CNOT2, CNOT6, CNOT6L, CNOT8, CNST, COA7, COG1, COG3, COG6, COG7, COMMD1, COMMD2, COMMD6, COMMD8, COMT, COPB2, COPS7A, COPS7B, COQ3, COQ6, COQ7, COQ9, COTL1, COX5A, CPEB3, CPM, CPNE3, CPOX, CPSF3, CPSF6, CRAMP1, CRBN, CREBBP, CREG1, CRK, CRKL, CRLF3, CRYZ, CSE1L, CSNK1A1, CSNK1D, CST7, CSTB, CSTF1, CTBS, CTDP1, CTR9, CUEDC2, CWC15, CWC22, CXXC5, CYBB, CYBC1, CYFIP1, CYLD, CYP20A1, D2HGDH, DAPK2, DAZAP1, DBR1, DCAF1, DCAF17, DCAF5, DCAF6, DCAF7, DCP1A, DCP2, DCPH1, DCPS, DCSTAMP, DCTN4, DCTN6, DCUN1D2, DCUN1D3, DCUN1D5, DDB1, DDOST, DDRGK1, DDX41, DDX46, DDX5, DDX55, DEAF1, DEK, DENND10, DENND2A, DENND4A, DEPTOR, DESI1, DET1, DGCR2, DGCR8, DGKE, DGLUCY, DHTKD1, DHX29, DHX36, DHX38, DHX57, DIABLO, DISP1, DMAP1, DMTF1, DNAAF10, DNAAF5, DNAJB11, DNAJB4, DNAJC11, DNAJC12, DNAJC13, DNAJC17, DNAJC2, DNAJC21, DNAJC5, DNAJC8, DNASE2B, DNTTIP2, DOLK, DOP1A, DPAGT1, DPCD, DPH5, DPH7, DPM1, DPP7, DPP8, DR1, DRAM2, DSE, DTNBP1, DTYMK, DUS1L, DUSP1, DUSP11, DUSP22, DUSP7, DVL3, DYNLRB1, DYRK3, E2F3, EAF1, EAPP, EDC4, EDEM1, EDEM2, EDEM3, EDF1, EDRF1, EEA1, EED, EEF1E1, EFCAB14, EHD4, EIF1B, EIF2A, EIF2AK4, EIF2B5, EIF3B, EIF3D, EIF3F, EIF4ENIF1, EIF4G1, EIF4H, ELAC2, ELF1, ELF2, ELMO2, ELOVL7, EMC1, EMC2, EMC3, EMC7, EMC8, EML1, EMP1, EMSY, ENO1, EP400, EPC1, EPC2, EPS15, EPS15L1, ERCC6, ERCC8, ERGIC1, ERGIC2, ERI1, ERLEC1, ERLIN2, ERN1, ERP44, ERRFI1, ESCO1, ESD, ESF1, ESS2, ETF1, ETFBKMT, ETFDH, ETNK1, EVI5, EXD2, EXOC1, EXOC2, EXOC6, EXOC7, EXOSC10, EXOSC3, EXOSC9, EXTL2, EXTL3, EZH1, EZH2, F13A1, FAABTP, FAF1, FAF2, FAIM, FAM107B, FAM114A2, FAM161B, FAM168B, FAM193A, FAM234A, FAM76B, FAM78A, FAM8A1, FAM91A1, FBRSL1, FBXL15, FBXL20, FBXL4, FBXL5, FBXO11, FBXO21, FBXO25, FBXO28, FBXO3, FBXO30, FBXO33, FBXO38, FBXO42, FBXW11, FEM1A, FEM1B, FEM1C, FERMT2, FGD3, FGD6, FGL2, FHIP2A, FHL3, FIG4, FIP1L1, FKBP8, FKTN, FLCN, FNBP1L, FNDC3A, FOXK2, FRRS1, FRS2, FUBP1, FUCA1, FUNDC1, FZD6, G3BP1, G3BP2, GAB1, GABPA, GABPB1, GALNS, GANC, GAPDH, GAPVD1, GARRE1, GBF1, GCLC, GCLM, GCN1, GCNT7, GDAP2, GEMIN6, GEMIN8, GET4, GFM2, GFOD1, GFPT1, GGA3, GGCT, GGH, GHITM, GID4, GID8, GIGYF2, GIN1, GLE1, GLMN, GLUD1, GMEB1, GNAS, GNB4, GNG5, GNL2, GNPTAB, GNS, GOLGA2, GOLGA3, GOLGA4, GOLGA5, GOLGB1, GORAB, GOSR2, GPALPP1, GPAT4, GPATCH1, GPATCH11, GPATCH2L, GPBP1L1, GPCPD1, GPN3, GPR146, GPR155, GPR180, GPS1, GPSM2, GRB2, GSN, GTF2A2, GTF2B, GTF2H1, GTF3A, GUCD1, GUCY1B1, HADH, HAPSTR1, HAT1, HAUS2, HBP1, HBS1L, HCFC2, HDC, HDIP1, HEATR5B, HECA, HECTD1, HELQ, HELZ, HERC1, HERPUD1, HERPUD2, HIBADH, HIC2, HIF1AN, HIKESHI, HINFP, HINT1, HIVEP2, HMGB3, HMGXB4, HNRNPA2B1, HNRNPK, HNRNPLL, HP1BP3, HPS3, HPS6, HRAS, HS2ST1, HSD17B7, HSPA13, HSPA4, HSPA5, HSPH1, HTATSF1, HTR2A, HYCC1, HYCC2, HYKK, IBTK, IDE, IFIH1, IFT27, IKBIP, IKZF5, IL1R2, IL4R, IMPA1, ING1, ING2, ING5, INO80, INO80C, INO80D, INPP4A, INPP5B, INPP5K, INTS13, INTS2, INTS6, IP6K1, IPMK, IPO7, IQCB1, IRF1, ISCA2, IST1, ISY1, ITCH, ITGA6, ITGB1BP1, ITM2B, ITPKA, ITPRID2, ITPRIP, ITSN2, IVNS1ABP, IWS1, JADE3, JAK1, JARID2, JCAD, JKAMP, JMJD6, JMY, JOSD1, JPT1, JUN, KANSL1L, KAT2B, KAT7, KBTBD8, KCNK5, KCTD17, KCTD20, KCTD6, KDM1B, KDM5A, KDM7A, KEL, KIAA0232, KIAA0319L, KICS2, KIF3A, KIN, KLC4, KLF10, KLF2, KLF3, KLF7, KLHDC10, KLHDC3, KLHL7, KMT5A, KMT5B, KPNA3, KPNA5, KPNB1, KRAS, KRR1, KSR1, L3MBTL3, LARP1, LARP1B, LARP4B, LARP6, LARP7, LATS1, LCOR, LCP1, LDB1, LEMD3, LEPROT, LEPROTL1, LHFPL2, LIN54, LIN7C, LINS1, LIPA, LMAN1, LONP1, LONRF1, LONRF3, LPCAT3, LRCH2, LRIG2, LRP12, LRRC42, LRRC57, LRRC59, LRRC8A, LRRC8B, LRRC8D, LRWD1, LSM14B, LSMEM1, LTV1, LUC7L, LUC7L2, LUC7L3, LYPLAL1, LYRM1, LZIC, MADD, MAFK, MANBA, MANF, MAP3K1, MAP3K2, MAP3K8, MAPK14, MAPK1IP1L, MAPK6, MAPK8, MAPK8IP3, MARF1, MARK1, MARK3, MARS2, MAST2, MAT2B, MAU2, MBIP, MBTPS1, MCAT, MCEE, MCMBP, MCOLN3, MCUB, MDH2, MDM2, MDM4, MED1, MED10, MED12, MED13, MED13L, MED14, MED16, MED21, MED26, MED31, MED4, MED8, MEMO1, METTL23, METTL25, METTL4, METTL5, METTL6, MFAP3, MFAP3L, MFF, MFN2, MFNG, MFSD11, MFSD6, MFSD8, MGST1, MICALL1, MICOS10, MICU2, MIEF1, MIER1, MIGA1, MINDY2, MIOS, MISP, MKRN1, MKRN2, MLF2, MLH1, MMS19, MMUT, MNAT1, MOCS2, MON2, MORC3, MOSPD1, MPHOSPH10, MPHOSPH6, MPHOSPH8, MPHOSPH9, MRGBP, MRPL14, MRPL22, MRPL27, MRPL32, MRPL44, MRPS10, MRPS18A, MRPS2, MRPS25, MRPS31, MRRF, MRS2, MRTFA, MRTFB, MSANTD2, MSL2, MTDH, MTFR1L, MTM1, MTMR1, MTMR10, MTMR14, MTMR3, MTMR6, MTPAP, MTRR, MVB12B, MYCT1, MYEF2, MYLIP, MYO9B, MZT1, NAA16, NAA25, NAA30, NAB1, NADK2, NAIF1, NAP1L1, NARF, NARS1, NASP, NAT10, NAXD, NBR1, NCKAP1, NCLN, NCOR1, NDFIP1, NDRG3, NDUFA5, NDUFA8, NDUFAF4, NDUFAF7, NDUFV2, NEK8, NEK9, NELFB, NFATC3, NFIA, NFRKB, NFU1, NFX1, NFYA, NFYC, NHLRC2, NINJ1, NIPA2, NIPAL3, NKAPD1, NKIRAS1, NLK, NMD3, NOCT, NOL10, NOM1, NOP14, NOP16, NOP58, NOPCHAP1, NPC1, NPM1, NPRL3, NPTN, NR2C2, NRBF2, NRDC, NRDE2, NSMAF, NSMCE1, NSRP1, NT5C3A, NTHL1, NUAK1, NUB1, NUBP1, NUDCD1, NUDT9, NUFIP2, NUP107, NUP133, NUP155, NUP188, NUP205, NUP37, NUP43, NUP54, NUP85, NUP88, NUS1, NXPE3, OARD1, OAZ1, OAZ2, OFD1, OGFOD1, OGT, ORMDL3, OSBPL2, OSBPL8, OSBPL9, OSGIN1, OSGIN2, OTUD1, OTUD3, OTUD4, OTULIN, OTULINL, P2RX1, P2RY8, P4HTM, PABPC4, PACC1, PAFAH1B1, PAK1, PAK1IP1, PAK2, PALMD, PALS1, PAM, PAN3, PANK3, PANK4, PAQR3, PARN, PAXBP1, PCF11, PCGF5, PCGF6, PCMTD2, PCYT1A, PDAP1, PDCD11, PDCD4, PDCD6, PDCD7, PDCL, PDE12, PDE6D, PDHB, PDK4, PDLIM1, PDP2, PDZD8, PEBP1, PER3, PEX10, PEX13, PEX14, PEX3, PFDN1, PFKFB3, PFKFB4, PGAP6, PGD, PHB2, PHF10, PHF2, PHF21A, PHF3, PHF6, PHOSPHO2, PHRF1, PHTF1, PI4KA, PIAS4, PICALM, PICK1, PIGB, PIGF, PIGQ, PIGT, PIGU, PIK3AP1, PIK3C2A, PIK3CD, PIK3R1, PIK3R2, PIK3R3, PIKFYVE, PIP5K1C, PISD, PITPNA, PITPNB, PITPNC1, PKN2, PLA2G12A, PLAA, PLAGL2, PLCG2, PLD4, PLEK, PLEK2, PLEKHA3, PLPP6, PLRG1, PLSCR1, PLXNC1, PM20D2, PMPCA, PMS1, PNO1, PNPLA7, PNPLA8, POC5, POLG2, POLH, POLR1C, POLR2C, POLR3F, POMGNT2, POP1, PPID, PPIG, PPIL4, PPIP5K2, PPM1D, PPM1F, PPP1CB, PPP1R12A, PPP1R15B, PPP1R3B, PPP2CA, PPP2R3B, PPP2R3C, PPP2R5A, PPP2R5E, PPP3R1, PPP4R3A, PPP4R3B, PPP6C, PPTC7, PPWD1, PRDM10, PRDM15, PRDX4, PRKAA1, PRKACB, PRKAR1A, PRKAR1B, PRKAR2A, PRKCZ, PRKD3, PRMT9, PROS1, PROSER2, PRPF18, PRPF38A, PRPF38B, PRPF39, PRPF4, PRPF6, PRPF8, PRPSAP1, PRR14L, PRRC2B, PRXL2A, PSKH1, PSMA2, PSMA7, PSMB7, PSMC3, PSMD10, PSMD12, PSMD14, PSMD6, PSME3IP1, PSME4, PSMG2, PSMG3, PTAR1, PTBP1, PTBP2, PTDSS2, PTEN, PTGR3, PTP4A2, PTPN12, PTPN2, PTPN6, PUS7L, PWWP2A, PXK, PXMP4, QRICH1, RAB11B, RAB11FIP4, RAB14, RAB19, RAB21, RAB27A, RAB30, RAB3GAP1, RAB3GAP2, RAB3IL1, RABGAP1, RABGGTB, RABL6, RAC3, RAD9B, RAE1, RAI14, RALA, RANBP3, RANBP9, RAP1B, RAPGEF6, RARS1, RASA2, RASGRP1, RBM15B, RBM17, RBM18, RBM22, RBM25, RBM26, RBM39, RBM45, RBSN, RC3H1, RC3H2, RCC1L, RCN2, REEP3, RELCH, RESF1, REST, RETREG2, RETREG3, REXO1, RFESD, RFX3, RHAG, RIC1, RIN3, RIOK1, RIOK3, RIPOR2, RIPOR3, RMC1, RMDN1, RMND1, RNF10, RNF11, RNF111, RNF126, RNF13, RNF138, RNF14, RNF144A, RNF145, RNF149, RNF19A, RNF38, RNF6, RNF7, RNPEPL1, RNPS1, RO60, ROGDI, ROMO1, RPA1, RPA3, RPAP1, RPAP2, RPF1, RPF2, RPL21, RPL22L1, RPL24, RPL35A, RPL36, RPL5, RPN1, RPS14, RPS20, RPS24, RPS3A, RPS6KA3, RPS6KA6, RPS7, RRAGD, RRM2B, RRP7A, RSAD2, RSBN1, RSBN1L, RSL24D1, RSPRY1, RSRC2, RSU1, RTF1, RWDD2B, RWDD4, SACM1L, SAMM50, SAMSN1, SAP18, SAP30BP, SAP30L, SART3, SASS6, SCAF11, SCAF8, SCAMP2, SCPEP1, SCRN3, SDE2, SDHA, SDHB, SEC13, SEC14L1, SEC16A, SEC23A, SEC24A, SEC24C, SEC61G, SEC63, SECISBP2L, SEH1L, SEL1L, SELENOP, SENP5, SENP6, SEPHS1, SERAC1, SERBP1, SERPINB1, SERPINF1, SESN1, SET, SF3B1, SFSWAP, SGK1, SH3BGRL3, SH3BP5, SH3RF1, SHPRH, SIAH1, SIN3B, SKI, SKIC3, SKP1, SLAIN2, SLC12A4, SLC16A3, SLC18A2, SLC22A4, SLC22A5, SLC24A5, SLC25A33, SLC25A38, SLC30A9, SLC31A1, SLC35A5, SLC35B1, SLC35E1, SLC35F5, SLC37A3, SLC37A4, SLC38A12, SLC40A1, SLC45A4, SLC46A1, SLC46A3, SLC4A1AP, SLC6A6, SLC71A1, SLC7A6OS, SLC9D1, SLK, SLTM, SLU7, SMAP1, SMARCA1, SMARCA5, SMARCAD1, SMARCAL1, SMARCD1, SMC3, SMCHD1, SMCO3, SMCO4, SMG7, SMG8, SMNDC1, SMOX, SMPD4, SMURF1, SMYD4, SNAPC1, SNAPC4, SNIP1, SNRK, SNRNP35, SNRNP48, SNRPB2, SNX1, SNX16, SNX2, SNX6, SNX9, SOCS6, SON, SP3, SPAG9, SPART, SPATA20, SPG21, SPOPL, SPSB3, SPTBN1, SPTLC1, SPTSSA, SPTY2D1, SQOR, SQSTM1, SRF, SRFBP1, SRI, SRP54, SRP68, SRRM1, SRSF1, SRSF3, SRSF4, SRSF6, SSB, SSH1, SSH2, SSNA1, SSR1, ST3GAL5, STAG2, STARD5, STAT3, STEAP3, STIL, STK11, STK17B, STK25, STK38, STX11, STX18, STXBP3, STXBP5, SUCLA2, SUCLG1, SUCO, SUFU, SUPT20H, SUPT6H, SUPT7L, SUSD6, SUZ12, SVIL, SYAP1, SYNE3, SYNJ1, SYNJ2BP, SYTL3, SZRD1, TAB2, TADA1, TADA2B, TAF15, TAF1D, TAF2, TAF5L, TAF7, TAGAP, TAMM41, TAOK1, TASP1, TATDN1, TAX1BP1, TBC1D12, TBC1D13, TBC1D14, TBC1D15, TBC1D20, TBC1D22B, TBC1D23, TBC1D4, TBC1D7, TBC1D8B, TBC1D9B, TBCA, TBCE, TBCEL, TBK1, TBL1X, TBP, TBPL1, TCEANC, TCEANC2, TCERG1, TCF20, TCTN1, TDP2, TENT4B, TERF2, TET2, TEX2, TFB1M, TFDP2, TGDS, TGIF1, THAP1, THAP4, THG1L, THOC1, THOC2, THOC5, THUMPD3, TIAL1, TIGAR, TIPRL, TJAP1, TKT, TLK2, TLNRD1, TM7SF3, TM9SF2, TM9SF3, TM9SF4, TMBIM4, TMCC3, TMCO4, TMED2, TMED5, TMEM131, TMEM131L, TMEM184C, TMEM192, TMEM204, TMEM208, TMEM222, TMEM267, TMEM33, TMEM38B, TMEM41A, TMEM50B, TMEM53, TMEM63A, TMEM87A, TMEM9, TMF1, TMOD3, TMTC3, TMX3, TNFAIP8, TNIP1, TNKS2, TNRC6A, TNRC6B, TNRC6C, TOB1, TOMM20, TOMM34, TOMM70, TOR1AIP1, TOR1B, TPD52L2, TPRG1L, TPX2, TRA2A, TRAF2, TRANK1, TRAPPC12, TRAPPC6B, TRIM2, TRIM23, TRIM24, TRIM33, TRIM37, TRIOBP, TRIP11, TRIP12, TRIP4, TRMT10A, TRMT10C, TRMT13, TRMT5, TRNAU1AP, TRNT1, TRPM7, TRPS1, TSC1, TSG101, TSPAN13, TSPAN3, TSPAN5, TSPAN9, TSPO, TSPO2, TSR1, TSR3, TTC1, TTC13, TTC33, TTL, TUBGCP4, TUBGCP5, TUT4, TUT7, TXNDC15, TXNL1, TXNL4B, U2SURP, UAP1, UAP1L1, UBA6, UBAP1, UBE2G1, UBE2G2, UBE2O, UBE2Q2, UBE2W, UBE3A, UBE4B, UBFD1, UBLCP1, UBN1, UBN2, UBP1, UBR1, UBR2, UBR4, UBXN6, UBXN7, UCK1, UFL1, UGCG, UHMK1, UIMC1, UNC50, UNK, UPF1, UPF3B, USP14, USP15, USP16, USP32, USP33, USP48, USPL1, UTP18, UTP23, VAMP7, VASH1, VBP1, VCF1, VDAC1, VDAC2, VEZF1, VEZT, VIPAS39, VIRMA, VMP1, VOPP1, VPS11, VPS18, VPS26A, VPS33A, VPS35L, VPS36, VPS37A, VPS37C, VPS39, VPS41, VPS53, VPS54, VRK2, VTA1, WAC, WAPL, WASHC3, WASHC4, WBP2, WBP2NL, WBP4, WDR12, WDR20, WDR26, WDR43, WDR44, WDR45B, WDR47, WDR48, WDR81, WFS1, WHAMM, WNK1, WTAP, XPA, XPO4, XPO5, XPO6, XPOT, XPR1, XRCC2, YAE1, YEATS2, YEATS4, YES1, YIPF1, YIPF3, YIPF5, YIPF6, YLPM1, YPEL1, YPEL2, YPEL5, YTHDF1, YWHAE, YWHAG, ZBTB21, ZBTB26, ZBTB34, ZBTB37, ZBTB41, ZBTB43, ZBTB44, ZBTB6, ZC3H12A, ZC3H13, ZC3H15, ZC3H6, ZC3H7A, ZC3H7B, ZCCHC2, ZCCHC8, ZCRB1, ZDHHC12, ZDHHC13, ZDHHC16, ZDHHC17, ZDHHC3, ZDHHC6, ZDHHC7, ZEB2, ZER1, ZFAND2A, ZFAND3, ZFAND4, ZFAND6, ZFC3H1, ZFYVE1, ZFYVE21, ZGPAT, ZMAT3, ZMAT5, ZMYND8, ZNF143, ZNF217, ZNF326, ZNF407, ZNF451, ZNF507, ZNF511, ZNF598, ZNF644, ZNF711, ZNF800, ZNF830, ZNFX1, ZNRF3, ZRANB1, ZRANB2, ZSWIM8, ZYG11B

Column: 13059_2015_780_MOESM1_ESM.xlsx-TableS22-Table_S22_Immune_related_genes_expression_in_the_cinereous_vulture_compared_to_the_other_avian_species
Genes (40): ARPC2, AZI2, BCL10, CANX, CD59, CRK, CYLD, F13A1, GNAS, GNB4, GNG5, GRB2, GSN, HRAS, HSPA4, IFIH1, JUN, KRAS, MAP3K1, MAP3K8, NFATC3, NFYA, NFYC, P2RX1, PAK1, PAK2, PIK3AP1, PLCG2, POLR1C, POLR3F, PPP1R12A, PROS1, PTPN6, RAC3, RAP1B, RASGRP1, STAT3, TAB2, TBK1, TRAF2
